Paper: PMC11296034
Gene lists read by software from the paper's tables and supplementary files (Rummagene). Names were converted to human gene symbols, whatever the organism studied; row order is not kept.

Column: main.nxml-Table_2-Gene; main.nxml-Table_4-Gene
Genes (10): KIR2DL1, KIR2DL2, KIR2DL3, KIR2DS1, KIR2DS2, KIR2DS3, KIR2DS4, KIR2DS5, KIR3DL1, KIR3DS1

Column: main.nxml-Table_3-Gene
Genes (9): KIR2DL1, KIR2DL2, KIR2DS1, KIR2DS2, KIR2DS3, KIR2DS4, KIR2DS5, KIR3DL1, KIR3DS1
